Paper: PMC10080037 (part 2 of 2)
Gene lists read by software from the paper's tables and supplementary files (Rummagene). Names were converted to human gene symbols, whatever the organism studied; row order is not kept.

Column: Table_2.xlsx-CAFs-C1_DEGs-Supplemental_table_2_Differentially_expressed_genes_in_CAFs-C1
Caption: score (28). The detailed gene lists associated with the above scores were described in **Table S2**  Click here for additional data file
Genes (1494): A2M, ABCA8, ABCB1, ABCC9, ABL2, ABTB1, ACACB, ACADVL, ACP3, ACTA2, ACTB, ACTG1, ACTG2, ACTN4, ADAMTS1, ADAMTS2, ADAMTS4, ADAMTS9, ADCY3, ADGRF5, ADI1, ADIRF, ADISSP, ADM, ADRA2A, AEBP1, AGT, AGTRAP, AHI1, AIG1, AK1, AKAP1, AKR1A1, ALDH1A3, ALDH3A2, ALDOA, AMD1, ANAPC16, ANGPT2, ANGPTL2, ANKH, ANKRD35, ANKRD37, ANP32B, ANP32E, ANTXR1, ANXA1, ANXA2, ANXA5, AOC3, AP2S1, APLP2, APOD, APOE, APOL1, APOLD1, APRT, AR, ARC, AREG, ARF4, ARF6, ARHGAP10, ARHGAP15, ARHGAP29, ARHGAP6, ARHGDIA, ARHGDIB, ARHGEF12, ARHGEF17, ARHGEF7, ARID4B, ARID5A, ARID5B, ARIH1, ARL4C, ARL4D, ARL5A, ARL6IP1, ARLN, ARMCX1, ARPC1A, ARPC2, ASAH1, ASH1L, ASPN, ASPSCR1, ASXL1, ATF3, ATOX1, ATP5MJ, ATP5MK, ATRAID, ATRX, AXL, AZGP1, AZIN2, B2M, B3GAT3, B3GNT2, B4GALT2, BASP1, BAX, BAZ1B, BBLN, BBX, BCAM, BCL3, BCL6, BCL7C, BCLAF1, BDKRB1, BEX3, BGN, BHLHE41, BICC1, BNC2, BOC, BOK, BPGM, BRD2, BSG, BST2, BTG1, BTG2, BUD23, C11orf24, C11orf96, C12orf57, C12orf75, C19orf53, C1QTNF1, C1QTNF4, C1R, C1S, C1orf122, C3, C3orf80, C5orf15, C6orf15, CACNA1C, CACNA1H, CALD1, CALM2, CALR, CALU, CAMK2G, CAMK2N1, CAMTA1, CAP2, CAPZA2, CARD16, CASP4, CAT, CAV1, CAV2, CAVIN1, CAVIN3, CBX6, CCDC102B, CCDC107, CCDC3, CCDC34, CCDC71L, CCDC74A, CCDC85B, CCL2, CCL26, CCL3, CCL4, CCN2, CCN4, CCND1, CCNG2, CCNH, CCNL1, CD151, CD248, CD276, CD46, CD52, CD55, CD63, CD68, CD74, CD81, CD9, CD99, CDC42, CDC42BPA, CDC42EP1, CDC42EP4, CDC42EP5, CDC5L, CDH11, CDH6, CDK11B, CDKN1A, CDKN1B, CDKN1C, CDKN2A, CDKN2AIP, CDKN2B, CDS2, CEBPB, CEBPD, CERCAM, CFD, CFH, CFI, CFL2, CHD1, CHD2, CHD4, CHID1, CHMP4B, CHPF, CHPT1, CHURC1, CIBAR1, CIMAP1B, CIRBP, CISD1, CITED2, CKAP4, CKB, CLDN11, CLDN4, CLEC11A, CLIC2, CLMN, CLU, CMPK1, CMTM3, CNBP, CNIH3, CNN1, CNN2, COBLL1, COL10A1, COL11A1, COL12A1, COL15A1, COL16A1, COL18A1, COL1A1, COL1A2, COL3A1, COL4A1, COL4A2, COL5A1, COL5A2, COL6A1, COL6A2, COL6A3, COL8A1, COLEC12, COMP, COPE, COPS9, COPZ2, COTL1, CPE, CPEB4, CPM, CPQ, CPXM1, CPXM2, CREB3L1, CREBRF, CREM, CRIM1, CRIP1, CRIP2, CRISPLD2, CRYAB, CSDE1, CSKMT, CSNK1A1, CSNK1E, CSPG4, CSRNP1, CSRP2, CST1, CST2, CST3, CSTB, CTBP2, CTDNEP1, CTHRC1, CTSA, CTSB, CTSC, CTSD, CTSK, CTSZ, CXCL1, CXCL14, CXCL2, CXCL8, CXCR4, CYBA, CYBC1, CYBRD1, CYC1, CYCS, CYGB, CYP1B1, CYP20A1, DAAM2, DAB2, DAD1, DAP, DAZAP2, DBN1, DCN, DCXR, DDIT4, DDX21, DDX24, DDX3X, DDX5, DDX6, DEFB1, DEK, DEPP1, DES, DGKH, DHRS3, DHRS7, DIO2, DIPK2A, DKK3, DMAC1, DMD, DMPK, DNAJB1, DNAJB9, DNAJC15, DNM1, DNPH1, DNTTIP2, DPEP1, DPM2, DPP7, DPT, DPYSL3, DST, DSTN, DUSP1, DUSP2, DYNLL2, DYNLT1, EBF1, ECM1, EDF1, EDNRB, EFCAB14, EFEMP1, EFEMP2, EFHD1, EFNA1, EGFLAM, EGR1, EGR2, EHD2, EIF1AX, EIF1B, EIF2S3, EIF3A, EIF3E, EIF4A1, EIF4A2, EIF4A3, EIF4B, EIF4E, EIF4E2, EIF4G2, EIF5, EIF5B, ELF3, ELL2, ELN, ELOB, ELOC, ELP5, EMILIN1, EMP1, EMP3, ENAH, ENC1, ENDOD1, ENG, ENO1, ENPP1, ENSA, ENTPD1, EPAS1, EPHX1, EPN2, EPS8, ERCC1, ERRFI1, ESAM, ESD, ESM1, ETHE1, ETS2, ETV1, EVA1A, EVA1B, EZR, F10, F2R, FAAP20, FABP5, FADS3, FAM114A1, FAM13C, FAM162B, FAM174C, FAM20C, FAM228B, FAM229B, FAM89B, FAP, FAU, FBLN1, FBLN2, FBLN5, FBN1, FBXL3, FBXL5, FBXO21, FCGRT, FDFT1, FGD4, FGFR1, FGL2, FHL1, FHL2, FHL3, FHL5, FIBP, FILIP1, FKBP10, FKBP11, FKBP14, FKBP1A, FKBP5, FKBP7, FKBP9, FLNA, FLRT2, FMOD, FN1, FNDC1, FOS, FOSB, FOSL2, FOXC1, FOXC2, FOXO3, FOXS1, FRMD3, FRMD6, FRZB, FSCN1, FSTL1, FSTL3, FTL, FUOM, FUS, FXYD1, FXYD3, FZD1, FZD8, G0S2, GABARAPL1, GADD45B, GADD45G, GALK1, GANAB, GAP43, GAPDH, GAS7, GASK1B, GATA2, GBP2, GBP3, GGT5, GJA4, GJB2, GJC1, GLA, GLIS2, GLT8D1, GLT8D2, GLUL, GNG11, GOLGB1, GOLM1, GPBP1, GPC1, GPC3, GPM6B, GPR20, GPRC5A, GPRC5C, GPX1, GPX3, GPX4, GPX7, GPX8, GREM1, GRK5, GRN, GRPEL1, GSDMD, GSN, GSTK1, GSTO1, GSTP1, GTF3A, GUCY1A1, GUCY1A2, GUCY1B1, GUK1, H1-10, H1-2, H2AX, H2AZ1, H3-3B, H4C3, HAS2, HBEGF, HCFC1R1, HDGFL3, HDLBP, HES1, HES4, HEXA, HEXB, HEXIM1, HEY2, HHIP, HIC1, HIF1A, HIGD1B, HIKESHI, HINT1, HIP1, HIPK2, HLA-C, HLA-DPA1, HLA-DPB1, HLA-DRA, HLA-DRB1, HLA-E, HLA-F, HM13, HMCN1, HMGA1, HMGB2, HMGN3, HMOX1, HNRNPA1, HNRNPA2B1, HNRNPA3, HNRNPAB, HNRNPD, HNRNPDL, HNRNPH1, HNRNPH3, HNRNPK, HNRNPL, HNRNPM, HNRNPU, HOMER3, HRH2, HSBP1, HSD11B1, HSDL2, HSP90AB1, HSPA1A, HSPA2, HSPA5, HSPB1, HSPB6, HSPB8, HSPE1, HSPG2, HTRA1, HTRA3, ID2, ID3, ID4, IDI1, IDS, IER2, IER3, IFI16, IFI27, IFI27L2, IFI35, IFI44L, IFI6, IFITM1, IFITM3, IFNGR2, IFT20, IFT25, IGFBP3, IGFBP4, IGFBP5, IGFBP6, IGFBP7, IKBIP, IL18BP, IL1R1, IL32, IL6, IMPA2, INAFM1, INHBA, INMT, INPP4B, INPP5A, INSIG1, INSR, INTS11, INTS6, IQGAP1, IRAG1, IRF1, IRF2BP2, IRS2, ISG15, ISLR, ISOC2, ISYNA1, ITGA11, ITGA7, ITGA8, ITGB1BP1, ITGB5, ITGBL1, ITIH5, ITM2A, ITM2B, ITPR1, JADE1, JAG1, JAK1, JCAD, JOSD2, JTB, JUN, JUNB, KANK2, KCNAB1, KCNE4, KCNJ8, KCNMB1, KDELR1, KDELR2, KDELR3, KDM6B, KHDRBS1, KIAA0040, KIAA0930, KIAA1217, KIAA1755, KITLG, KLF10, KLF2, KLF4, KLF9, KLHL23, KLK2, KLK3, KMT2A, KMT2C, KMT2E, KPNA2, KRT10, KRT15, KRT17, KRT18, KRT19, KRT8, LAMA2, LAMA4, LAMA5, LAMB1, LAMP5, LAYN, LBH, LDHB, LDLR, LEF1, LEPROT, LGALS1, LGALS3, LGALS3BP, LGALS9, LGALSL, LGI4, LHFPL6, LIMA1, LIMS1, LITAF, LMAN1, LMAN2, LMO7, LMOD1, LOX, LOXL1, LOXL2, LPP, LRP1, LRP3, LRPAP1, LRRC17, LRRFIP1, LRRFIP2, LSM7, LTBP2, LTBP3, LTBP4, LUC7L3, LUM, LURAP1L, LUZP1, LXN, LY6E, LY96, MACF1, MAFB, MAFF, MAGED1, MANF, MAP1A, MAP1B, MAP1LC3B, MAP2K2, MAP3K13, MAP3K20, MAP3K7CL, MAP7D3, MAPRE2, MARCKS, MARCKSL1, MARVELD1, MAT2A, MATN3, MCAM, MCRIP1, MCUB, MDFI, MDFIC, MDK, MECP2, MEF2C, MEF2D, MEIS2, MESD, MEST, METTL26, METTL9, MFAP2, MFAP4, MFAP5, MFGE8, MGLL, MGP, MGST2, MGST3, MICAL1, MICAL2, MICOS10, MIDN, MIF, MINDY2, MKKS, MKLN1, MKNK2, MLLT6, MMP11, MMP14, MMP2, MMP23B, MMP24OS, MMP28, MMP7, MOB2, MOXD1, MPG, MPHOSPH8, MPZL1, MRAS, MRC2, MRGPRF, MRPL32, MRPL33, MRPL41, MRPL57, MSMB, MSRB3, MT1A, MT1E, MT1F, MT1G, MT1M, MT1X, MT2A, MTCH1, MTHFD2, MTLN, MTRFR, MTUS1, MUC12, MVP, MXI1, MXRA5, MXRA7, MXRA8, MYC, MYDGF, MYH11, MYL12A, MYL12B, MYL6, MYL6B, MYL9, MYLIP, MYLK, MYO1B, NAMPT, NAV1, NAXE, NBDY, NBEAL1, NBL1, NCOA7, NCOR1, NCOR2, NDRG1, NDRG2, NDUFAF8, NECTIN2, NET1, NEURL1B, NEXN, NFASC, NFIA, NFIB, NFIL3, NFIX, NFKBIA, NFKBIZ, NGFR, NIBAN1, NICOL1, NINJ2, NIPSNAP2, NISCH, NME1, NNMT, NOL3, NOLC1, NOP10, NOP16, NOP53, NOP56, NOP58, NOTCH3, NOX4, NPC2, NPDC1, NPM1, NPM3, NPNT, NPY, NR1H3, NR2F1, NR2F2, NR3C1, NR4A1, NR4A2, NR4A3, NREP, NRGN, NRIP2, NRP2, NRXN2, NSD3, NSRP1, NTM, NTN4, NTRK2, NTRK3, NUCLEOLIN, NUDT3, NUDT4, NUMBL, NUPR1, NXF1, NXN, OAF, OAT, OAZ2, ODC1, OGA, OGN, OLFML2A, OLFML2B, OLFML3, OPA3, OSER1, OST4, OSTC, P3H1, P3H3, P3H4, P4HA1, P4HA3, P4HB, PA2G4, PABIR1, PABPC1, PABPC4, PACSIN2, PAGE4, PALM, PAPSS2, PARM1, PAWR, PAXX, PBX1, PBXIP1, PCBP1, PCBP2, PCCA, PCF11, PCM1, PCNP, PCOLCE, PCOLCE2, PCP4, PCSK1N, PCSK7, PCYOX1, PDCL3, PDE1A, PDE3A, PDE5A, PDGFA, PDGFC, PDGFRB, PDGFRL, PDIA3, PDIA6, PDK4, PDLIM1, PDLIM2, PDLIM3, PDLIM4, PDLIM5, PDLIM7, PDPN, PDXK, PEA15, PGAM1, PGF, PGK1, PGLS, PGM1, PGM2L1, PGM5, PHIP, PHLDA2, PHLDA3, PHLDB1, PHLDB2, PHPT1, PICALM, PIEZO2, PIK3C2A, PKDCC, PKIB, PKM, PLA1A, PLAAT3, PLAAT4, PLAT, PLAUR, PLBD1, PLCB4, PLCE1, PLCG2, PLD3, PLEC, PLEKHA2, PLN, PLOD2, PLP2, PLPP3, PLS3, PLSCR4, PLTP, PLXDC2, PMAIP1, PMEPA1, PMP22, PNP, PNRC1, PODN, PODNL1, POLR2J3, POSTN, PPA2, PPFIBP1, PPIB, PPIC, PPIG, PPP1CB, PPP1R10, PPP1R12A, PPP1R12B, PPP1R12C, PPP1R14A, PPP1R15A, PPP2CA, PPP2R5A, PPP2R5E, PRAF2, PRDX1, PRDX3, PRDX4, PRDX5, PRELID1, PRELP, PRICKLE1, PRKAR1A, PRKAR2B, PRKG1, PRMT9, PRPF38B, PRRX1, PRRX2, PRSS23, PRXL2C, PSMA2, PSMB1, PSMB9, PTCH1, PTEN, PTGDS, PTGFRN, PTGIS, PTHLH, PTK2, PTK7, PTMA, PTN, PTP4A3, PTPA, PTPRG, PTPRK, PTPRS, PTTG1, PTTG1IP, PXDN, PYCR1, RAB21, RAB31, RAB32, RAB34, RAB3IL1, RAB5IF, RABAC1, RABGAP1, RACK1, RAI14, RALA, RAMP1, RAP1A, RARRES1, RARRES2, RASD1, RASGRP2, RASL11A, RASL12, RBBP6, RBBP7, RBM25, RBM3, RBM39, RBM6, RBM8A, RBMX, RBP1, RBP4, RBPMS, RBPMS2, RCAN2, RCN1, RCN3, RDH11, RECQL, RERG, RERGL, REX1BD, RFTN1, RGCC, RGS1, RGS16, RGS2, RGS3, RGS5, RHBDD2, RHOB, RHOD, RILPL2, RNASET2, RNF144A, RNF152, RNF24, RNF5, ROCK1, ROCK2, RRAD, RRBP1, RSBN1, RSF1, RSL24D1, RSRC2, RTF1, RTF2, RTL8A, RTL8C, RTRAF, RUNX1, RUNX2, S100A10, S100A11, S100A13, S100A16, S100A2, S100A4, S100A6, SAMD11, SAP18, SBDS, SBSPON, SCG5, SCRG1, SDC4, SDF2L1, SEC13, SEC31A, SEC61A1, SEC61B, SEC61G, SELENBP1, SELENOF, SELENOH, SELENOK, SELENOM, SELENON, SELENOP, SELENOS, SELENOT, SELENOW, SEM1, SEMA3C, SERF2, SERPINE1, SERPINE2, SERPINF1, SERPING1, SERPINH1, SERPINI1, SERTAD1, SERTAD3, SET, SF3B2, SF3B5, SFN, SFPQ, SFRP2, SFRP4, SGCA, SGIP1, SH3BGRL, SH3BGRL3, SH3PXD2A, SHISA2, SHISA4, SHISA5, SIL1, SIRAL2, SKP1, SLC12A2, SLC16A3, SLC25A25, SLC25A3, SLC25A4, SLC25A5, SLC29A1, SLC38A1, SLC38A10, SLC38A11, SLC38A2, SLC39A7, SLC44A1, SLC6A6, SLC7A2, SLCO3A1, SLIT3, SLMAP, SLPI, SMARCD3, SMARCE1, SMCO4, SMDT1, SMIM12, SMIM26, SMIM29, SMIM3, SMIM30, SMTN, SNCG, SNU13, SNX9, SOCS2, SOCS3, SOD1, SOD2, SOD3, SON, SORBS1, SORBS2, SORT1, SPARC, SPARCL1, SPART, SPATS2, SPATS2L, SPEG, SPEN, SPHK1, SPINT2, SPOCK1, SPON1, SPON2, SPOP, SPTBN1, SPTSSA, SQSTM1, SRGN, SRM, SRPX2, SRRM1, SRRM2, SRSF2, SRSF3, SRSF5, SRSF7, SSC5D, SSPN, SSR2, SSR3, SSR4, SSTR2, ST3GAL4, ST6GALNAC6, STAG2, STAT1, STAT2, STAT3, STEAP4, STMN1, STMN3, STMP1, STOM, STRA6, STX8, SUGCT, SULF1, SULF2, SUMO3, SUN1, SUN2, SURF4, SWAP70, SWI5, SYF2, SYNE1, SYNE2, SYNGR2, SYNM, SYNPO2, SYPL1, TACC1, TACSTD2, TAF10, TAF7, TAFA5, TAGLN, TAGLN2, TAPBP, TAX1BP1, TAX1BP3, TBC1D1, TBL1X, TBX2, TCEAL1, TCEAL7, TCEAL9, TCF4, TCIM, TEN1, TENT5A, TERF1, TESC, TFF3, TGFB1, TGFBI, TGFBR3, TGM2, THBS1, THBS2, THBS4, THOC2, THSD4, THY1, THYN1, TIMM8B, TIMP1, TIMP2, TIMP3, TINAGL1, TIPARP, TJP1, TLE1, TLE4, TLN1, TM4SF1, TMED10, TMED3, TMED9, TMEM119, TMEM147, TMEM158, TMEM167A, TMEM176A, TMEM176B, TMEM179B, TMEM204, TMEM208, TMEM214, TMEM256, TMEM258, TMEM38B, TMEM45A, TMEM47, TMEM51, TMEM54, TMEM91, TMEM98, TMSB10, TNC, TNFAIP6, TNFRSF12A, TNFSF13B, TNS1, TNS3, TOB1, TOB2, TOPORS, TP53I3, TPBG, TPGS2, TPM1, TPM2, TPM4, TPPP3, TPSAB1, TPT1, TRA2A, TRA2B, TRIB1, TRIP10, TRIR, TSC22D1, TSC22D3, TSHZ2, TSPAN14, TSPAN2, TSPAN4, TSPAN8, TSPAN9, TSPYL1, TSPYL2, TSTD1, TTC3, TTLL7, TUBA1A, TUBB, TUBB4B, TUBB6, TUG1, TXNIP, TYMP, TYROBP, UACA, UBA2, UBB, UBE2E3, UBE2L6, UBE2N, UBE2S, UBXN1, UCHL1, UFD1, UGP2, UNC5B, USP18, USP53, UTRN, VAMP2, VAMP5, VAMP8, VAPA, VASN, VASP, VAT1, VCAM1, VCAN, VCL, VEGFB, VEZF1, VGLL4, VKORC1, VPS13D, VSIR, VSTM4, WARS1, WASHC3, WDR1, WFDC1, WFDC2, WNT2, WNT5A, WSB1, WTAP, WTIP, WWTR1, XRN2, YBX3, YIF1A, YIF1B, YIPF2, YIPF3, YME1L1, YPEL5, YTHDC1, YWHAH, YWHAQ, YWHAZ, ZBTB16, ZBTB20, ZBTB38, ZC3H11A, ZC3H12A, ZC3H13, ZC3HAV1, ZCCHC24, ZEB1, ZEB2, ZFAND5, ZFAND6, ZFHX3, ZFHX4, ZFP36, ZFP36L1, ZFP36L2, ZMAT3, ZNF331, ZNF428, ZNF503, ZNHIT1

Column: Table_3.xlsx-Sheet1-Supplemental_table_3_Signature_related_gene_sets_used_in_analysis
Caption: Click here for additional data file
Genes (40): ACTA2, ADAMTS1, ADIRF, C11orf96, C1QTNF1, CALD1, CAV1, COL18A1, CPM, CRIP1, CSRP2, DSTN, FLNA, GADD45B, GJA4, HIGD1B, LMOD1, MCAM, MEF2C, MT1A, MT1M, MYH11, MYL9, MYLK, NOTCH3, PDGFRB, PGF, PLN, PPP1R12B, PPP1R14A, PTP4A3, RCAN2, RGS5, SORBS2, SPARCL1, TAGLN, TNS1, TPM1, TPM2, WFDC1

Column: Table_3.xlsx-Sheet1-Unnamed_1
Caption: Click here for additional data file
Genes (30): AEBP1, APOD, BGN, C1R, CCN2, COL1A1, COL1A2, COL3A1, COL5A2, COL6A3, CTSK, CYGB, FAP, FN1, FSTL1, IGFBP5, INHBA, ISLR, LGALS1, LUM, MGP, MXRA8, NNMT, PCOLCE, RARRES2, SFRP4, SPARC, SULF1, TIMP1, VCAN
